Gene lists read by software from the paper's tables and supplementary files (Rummagene). Names were converted to human gene symbols, whatever the organism studied; row order is not kept.

Genes (6): TSC1, LAMP1, ULK1, PIK3CA, MTOR, PIK3C3
Column: fmicb-13-988259.nxml--Gene_symbol
Caption: oligonucleotide primers were designed using Primer 6.0 software,1 based on the published GenBank sequences (**Table 1**)  The primers used in the present studyΒ-ACTINNOTCH 1NOTCH 2JAGGED1JAGGED2DLL1DLL4HES1HES5HEY1PTENPIK3CAAKT1FOXO3P27P53TSC1MTORULK1AMPKPIK3C3LAMP1MDA5TLR21NOD1NLRP3NF-ΚB(P50)IL6TNFΑCGASTBK1STINGIFNΑIFNΒ

Genes (144): DNTT, RTN4, ABI2, RNF214, SDF2L1, TMOD2, PAM, ASF1A, MBNL1, MBP, XRCC4, ASPA, FEM1A, TOX3, SORBS2, STXBP5, GLRX, AHSG, SOX5, IGFBP1, LY75, CHTF8, KLHDC7A, TTL, EWSR1, USP6NL, BUD31, DENND10, PKIG, SSR2, ALG2, IMPA2, PRCP, MRPS18C, SYPL1, C9orf78, SIKE1, VPS33B, SEC61B, TPPP, SERPINB10, COA6, PEX5L, NEK6, SAP30, TAB2, CSRP1, SFR1, CEP78, BRD2, PNRC1, ZZEF1, FRRS1, SSBP3, R3HDM1, CIRSR, MTSS2, SESN1, CCDC88C, BAG3, RPS6KB1, SLC16A5, TRMT10A, OSBPL7, TAGLN2, MICOS13, GIPC2, SFXN4, RBPJL, MED6, MIGA2, FBXO42, MYBL2, MICU1, HNF1B, ANXA1, CEP128, MORC2, TOE1, YEATS2, SRRD, ZNF740, MAP1LC3A, PSAP, CYB5R4, AFG2A, G6PC1, SLC35A3, DAP, STMN1, GRK2, DROSHA, SRR, CD164, HEYL, KTN1, ATG13, COQ4, MADD, RBPMS, ANKIB1, TTC21B, BANF1, MTURN, CHUK, ZFYVE19, HMGN4, RECQL, ING2, GOLGA3, NECAB1, GMEB2, TPM4, NFYA, CNNM4, ANK3, TANGO6, DYNLL2, NABP2, PGAP6, NR2F2, TSLIG3B, DCLK2, ANKRD39, FGGY, SAMD4A, DNM1L, SLC39A10, PEMT, TRANK1, ZBTB7A, UQCRHL, ZNF639, EXTL3, RAMAC, INO80, NDUFA13, HSPA12A, TPD52, GRPEL1, SIRT7, SARNP, TSC22D2, DENND4A
Column: Table_2.XLSX-sheet1-Gene_Name
Caption: 2B. The DEPs enriched in the significant categories at 24 hpi are listed in **Supplementary Table S2**  Click here for additional data file

Paper: PMC9520525
